Source: Rummagene, which extracts columns of genes from supplementary tables. Genes are given as human symbols even where the study used another organism, and not in the table's order.

Genes (355): ABL1, ABO, ACADM, ACAT1, ACE, ACE2, ACP3, ADAM17, ADAMTS4, ADH1B, ADH1C, ADH5, ADK, AHCY, AKR1B1, AKR1C1, AKR1C2, AKR1C3, AKT1, AKT2, ALAD, ALB, ALDH2, ALDOA, AMD1, AMY1A, AMY2A, ANG, ANXA5, APCS, APOA2, APRT, AR, ARF1, ARF4, ARG2, ARHGAP1, ARL5A, ARSA, ATIC, ATOX1, AURKA, AZGP1, B3GAT1, BACE1, BAG1, BCAT2, BCHE, BIRC7, BLVRB, BMP2, BMP7, BPI, BST1, C1R, C1S, C8G, CA1, CA12, CA2, CANT1, CASP3, CASP7, CAT, CBR1, CBS, CCL5, CCNA2, CCNT1, CD1A, CDA, CDC42, CDK2, CDK5R1, CDK6, CES1, CFB, CFD, CHEK1, CHIT1, CLIC1, CLK1, CLPP, CMA1, CPB1, CRABP2, CRAT, CSK, CSNK1G2, CSNK2A1, CTNNA1, CTSB, CTSD, CTSF, CTSG, CTSK, CTSS, CTSV, CYP19A1, CYP2C8, CYP2C9, DAPK1, DCK, DDX6, DHFR, DHODH, DPEP1, DPP4, DTYMK, DUSP6, EEA1, EGFR, ELANE, EPHA2, EPHB4, EPHX2, ERBB4, ESR1, ESR2, ESRRA, ESRRG, F10, F2, F7, FABP3, FABP4, FABP5, FABP6, FABP7, FAP, FCAR, FDPS, FECH, FGF1, FGFR1, FGFR2, FHIT, FKBP1A, FNTA, FOLH1, GALE, GALK1, GART, GATM, GC, GCK, GLO1, GLRX, GM2A, GNPDA1, GPI, GSK3B, GSR, GSS, GSTA1, GSTO1, GSTP1, GSTT2B, HADH, HAGH, HCK, HDAC8, HEXB, HINT1, HK1, HMGCR, HNF4G, HNMT, HPN, HPRT1, HRAS, HSD11B1, HSD17B1, HSD17B11, HSP90AA1, HSPA1A, HSPA8, ICAM2, IGF1, IGF1R, IL2, IMPA1, IMPDH1, IMPDH2, INSR, ISG20, ITGAL, ITK, JAK2, JAK3, KDR, KIF11, KIF5B, KIT, KYAT1, LCK, LCN2, LDHB, LGALS2, LGALS3, LGALS7, LPA, LTA4H, LTF, LYZ, MAN1B1, MAOB, MAP2K1, MAPK1, MAPK10, MAPK14, MAPK8, MAPKAPK2, MDM2, ME2, MET, MIF, MME, MMP1, MMP12, MMP13, MMP16, MMP2, MMP3, MMP7, MMP8, MMP9, MTAP, MTHFD1, NCS1, NMNAT1, NMNAT3, NNT, NOS2, NOS3, NPR3, NQO1, NQO2, NR1H2, NR1H3, NR1H4, NR1I2, NR1I3, NR3C1, NR3C2, NT5M, NUDT9, OTC, PADI4, PAH, PAK6, PAPSS1, PARP1, PCK1, PDE3B, PDE4B, PDE4D, PDE5A, PDHB, PDK2, PDPK1, PGF, PGR, PIK3CG, PIM1, PKLR, PLA2G10, PLA2G2A, PLAT, PLAU, PLEKHA4, PLG, PLK1, PNMT, PNP, PNPO, PPARA, PPARD, PPARG, PPCDC, PPIA, PPP5C, PRDX5, PRKACA, PRKCQ, PSAP, PSPH, PTK2, PTPN1, PTPN11, PYGL, QPCT, RAB11A, RAB5A, RAC2, RARA, RARB, RARG, RBP4, REG1A, REN, RHEB, RHOA, RIDA, RNASE2, RNASE3, RNASE4, RORA, RTN4R, RXRA, S100A9, SDS, SEC14L2, SELP, SERPINA1, SETD7, SHBG, SHMT1, SNRPA, SOD2, SORD, SPARC, SRC, SRM, ST14, STS, SULT1E1, SULT2A1, SULT2B1, SYK, TEK, TGFBR1, TGFBR2, TGM2, TGM3, THRA, THRB, TK1, TNK2, TNNC1, TPH1, TPI1, TPSB2, TRAPPC3, TREM1, TTPA, TTR, TYMP, TYMS, UCK2, UMPS, WAS, XIAP, YARS1, ZAP70
Column: Table1.xlsx-Sheet1-Unnamed_2

Genes (274): ABL1, ACADM, ACAT1, ACE, ACE2, ACP3, ADAM17, ADAMTS4, ADH1B, ADK, AHCY, AKR1B1, AKR1C1, AKR1C2, AKR1C3, AKT1, AKT2, ALAD, ALB, ALDH2, ALDOA, ANG, ANXA5, APRT, AR, ARF1, ARG2, ARHGAP1, ARSA, ATIC, ATOX1, AURKA, AZGP1, B3GAT1, BACE1, BCHE, BIRC7, BLVRB, BMP2, BMP7, C1R, C1S, CA12, CASP3, CASP7, CAT, CBR1, CBS, CCL5, CCNA2, CCNT1, CDA, CDC42, CDK2, CDK6, CFB, CFD, CHEK1, CLIC1, CLK1, CMA1, CPB1, CRABP2, CSNK2A1, CTNNA1, CTSB, CTSD, CTSF, CTSG, CTSK, CTSS, CYP19A1, CYP2C9, DAPK1, DCK, DHODH, DPP4, DUSP6, EEA1, EGFR, ELANE, EPHA2, EPHB4, EPHX2, ERBB4, ESR1, ESR2, ESRRA, ESRRG, F10, FABP3, FABP4, FABP5, FABP7, FAP, FCAR, FECH, FGF1, FGFR1, FGFR2, FHIT, FKBP1A, GALK1, GATM, GC, GCK, GLO1, GLRX, GM2A, GNPDA1, GPI, GSK3B, GSR, GSS, GSTA1, GSTO1, GSTP1, GSTT2B, HADH, HAGH, HCK, HDAC8, HEXB, HINT1, HK1, HMGCR, HNF4G, HNMT, HPN, HRAS, HSD11B1, HSD17B11, HSP90AA1, HSPA1A, HSPA8, ICAM2, IGF1, IGF1R, IL2, IMPDH2, INSR, ISG20, ITGAL, ITK, JAK2, KDR, KIF11, KIF5B, KIT, LCK, LCN2, LDHB, LGALS3, LPA, LTA4H, LTF, LYZ, MAOB, MAP2K1, MAPK1, MAPK10, MAPK14, MAPK8, MAPKAPK2, MDM2, MET, MIF, MME, MMP1, MMP12, MMP13, MMP16, MMP2, MMP3, MMP7, MMP8, MMP9, MTAP, MTHFD1, NCS1, NOS2, NOS3, NPR3, NQO1, NQO2, NR1H2, NR1H3, NR1H4, NR1I2, NR1I3, NR3C1, NR3C2, PADI4, PAPSS1, PARP1, PCK1, PDE4B, PDE4D, PDE5A, PDPK1, PGF, PGR, PIK3CG, PIM1, PLA2G10, PLA2G2A, PLAT, PLAU, PLG, PLK1, PPARA, PPARD, PPARG, PPIA, PRDX5, PRKACA, PRKCQ, PTK2, PTPN1, PTPN11, PYGL, RAB11A, RAB5A, RAC2, RARA, RARB, RBP4, REN, RHEB, RHOA, RIDA, RNASE3, RNASE4, RORA, RTN4R, RXRA, S100A9, SEC14L2, SELP, SERPINA1, SETD7, SHMT1, SNRPA, SOD2, SORD, SPARC, SRC, SRM, ST14, STS, SULT2A1, SULT2B1, SYK, TEK, TGFBR1, TGFBR2, TGM2, THRA, THRB, TK1, TNK2, TNNC1, TPH1, TPI1, TRAPPC3, TTR, TYMP, TYMS, UCK2, UMPS, WAS, XIAP, YARS1, ZAP70
Column: Table3.xlsx-Sheet1-Table_S3_Intersection_of_triple-negative_breast_cancer_and_drug_targets

Paper: PMC11757242
